Paper: PMC7438728
Gene lists read by software from the paper's tables and supplementary files (Rummagene). Names were converted to human gene symbols, whatever the organism studied; row order is not kept.

Column: Table_1.DOCX-9-Supplemental_Table_6_Continued1
Caption: are zero. Statistical significance was defined at P < 0.05 (insignificant results provided in **Supplementary Tables**)  Click here for additional data file
Genes (19): GABRB2, EGR1, GABBR2, GRIA2, GABRG2, GRIA3, GLRA1, GLRA3, GABRD, GABRA1, GLRA2, GRIA1, GABRA5, GAD1, GABRA2, DRD3, GRIA4, DRD2, GABBR1

Column: Table_1.DOCX-10-Supplemental_Table_6_Continued_1
Caption: are zero. Statistical significance was defined at P < 0.05 (insignificant results provided in **Supplementary Tables**)  Click here for additional data file
Genes (18): NR4A1, MBP, HDAC7, HOMER1, HDAC3, HDAC9, GRIN2A, HDAC2, IGF1, NR3C2, HDAC8, HDAC1, HDAC4, IGF2, NPY, MAG, GRIN2B, NR3C1

Column: Table_1.DOCX-13-Supplemental_Table_7_Correlations_between_the_recognition_index_after_a_1-h_delay_and_significant_MRI_and_gene_expression_outcomes1_2; Table_1.DOCX-15-Supplemental_Table_8_Correlations_between_the_recognition_index_after_a_48-h_delay_and_significant_MRI_and_gene_expression_outcomes1_2
Caption: are zero. Statistical significance was defined at P < 0.05 (insignificant results provided in **Supplementary Tables**)  Click here for additional data file
Genes (15): SLC1A7, SLC17A6, HDAC5, GABRB2, NR4A2, RPL19, SLC6A3, CHRM3, GRIN2D, GRIN1, NCAM1, SLC18A2, RPS18, SNAP25, GABRR1
